Paper: PMC10321094 (part 9 of 15)
Gene lists read by software from the paper's tables and supplementary files (Rummagene). Names were converted to human gene symbols, whatever the organism studied; row order is not kept.

Column: final_pnc_supptables_bhad142.xlsx-Table_S14-Unnamed_103
Caption: HumanHap550 Genotyping BeadChip v1.1, Illumina HumanHap550 Genotyping BeadChip v3, and the Affymetrix AxiomExpress platform (**Supplementary Table 1**)  Click here for additional data file
Genes (167): CSTB, KATNIP, FBLN5, PYCR2, PDSS2, CUL4B, SHROOM4, TAF1, PLEKHA5, CALM3, VRK1, SDHA, ARHGAP1, KNDC1, FOXG1, TESK2, ALDH3A2, GJB2, COL3A1, LIPT2, SYNJ1, RAC1, AFG3L2, TBCE, PMS1, GAD2, MAPK10, SCN3A, SUFU, NFIB, ARID2, CACYBP, FOXRED1, TACC3, DNMT3A, ARL3, CLCN4, AP3B1, KIF5A, MBTPS2, COG6, TPP1, DHCR24, ST3GAL1, EPG5, PACS2, FRRS1L, PLA2G6, RPL13, HROB, RPL15, ARV1, ALPL, GIGYF2, WASHC5, MEN1, FTO, FBXO7, PAPOLG, RAD21, ZBTB20, GLI3, PCDH19, SETBP1, POMK, USH2A, SLC25A1, HYLS1, SCN1B, CAMTA1, KRAS, BMP4, COL6A3, SLC20A2, CARS2, LHX2, SEMA3D, COL4A1, MYO10, AHR, BTBD9, COL2A1, CEP57, CDC123, VPS13B, VPS36, BAZ1B, CLP1, ACSL4, AGAP1, KCNQ3, ARHGAP31, MAGEL2, FKTN, GNPAT, GORAB, CNTN1, TRAPPC9, VPS35, JPH3, TRAPPC11, SURF1, DGUOK, FGFR1, KIF11, BMPER, PDZRN3, ANGPTL6, GMPPA, SCO2, KCTD6, VCP, SLC9A6, RNF4, TUBB4A, GPC4, FH, PRKCG, EIF2B3, KCNAB2, GNAS, ZNF184, KMT2A, NIPBL, GNB1, NGLY1, FGF8, PPP4R4, RAB3GAP2, UBE2A, PTCH2, FMR1, SYNE2, GMPPB, LDLRAD3, ALDH6A1, SCN2A, MN1, PLPPR2, KCNQ1, HACE1, TP53RK, UBQLN2, KCNT1, ABHD12, RNASEH1, ARID1B, WDR48, MGMT, CEP97, SERPING1, ARL13B, RFXANK, B9D1, JRK, POLA1, COASY, FKRP, NOP56, GABRA3, SUDS3, TPI1, ATXN1, ELOVL4, OGT, ARNT2, MRE11

Column: final_pnc_supptables_bhad142.xlsx-Table_S14-Unnamed_104
Caption: HumanHap550 Genotyping BeadChip v1.1, Illumina HumanHap550 Genotyping BeadChip v3, and the Affymetrix AxiomExpress platform (**Supplementary Table 1**)  Click here for additional data file
Genes (174): CAMKK2, SLC35A2, ASB16, TLK2, THY1, ACSL4, DYNLRB1, SCARB2, PIEZO2, SH3TC2, RNASEH2B, MPZ, EIF4G1, POMT2, STRADA, TAF6, CUX2, ALDH3A2, MSI1, TFAP2C, HYCC1, FH, WDR45, SLC25A4, FGFR3, GPSM2, PANK2, ARHGAP26, LRP8, BPTF, PLCB1, UCHL1, ATXN3, PMS1, ARV1, HSPD1, TRMT5, CDC25A, SON, FGFR1, ATG13, MID1, LINGO1, WASF3, NHS, ARID1B, PCDH19, UBTF, NTN1, PRPH, ABCD1, ARID2, POLA1, MOCS1, CTDP1, CASK, ALDH18A1, FAR1, SCN3A, CEP57, NDUFAF5, B3GLCT, PGAP1, NRG1, FLII, NDUFA12, FKTN, FOXG1, EIF2B2, DNMT1, IL17RD, ZDHHC5, PEX16, COL13A1, SLC25A19, ANG, KCNT1, AGL, MAP3K7, RMND1, TRAF7, ATP2B3, CSPP1, RAB18, DHTKD1, NODAL, DHCR7, DENND5A, SIRPA, RFT1, IL23R, DCAF17, APC, IFIH1, FOXC1, PCSK9, SETBP1, GAD1, PCLO, MPZL1, YTHDF2, POLH, RANBP1, TRAPPC11, PRNP, DNAJC5, GMPPB, SNAP29, SMARCA4, GRIA4, CC2D2A, TMCO1, SEC23B, DNM2, MPL, MGP, ALG14, KDM6A, ARHGAP31, GNAS, FOXP1, PLP1, LRPPRC, GPT2, AP3B2, AP3D1, CTBP1, PMPCA, RECQL4, MARS2, PHYH, MAST1, SCN8A, BICD2, WDR62, LHX2, GNG3, AP5Z1, KIF14, PDCD10, SCN2A, PNMA1, PFN2, SDHB, TP53RK, CDK10, CYP7B1, RAD51, TMSB10, BRAF, ANK1, CLMP, FGF12, ST6GALNAC3, D2HGDH, ADSL, SLC13A5, LNPK, MLH1, ZNF521, SS18, AMPD2, CAPZB, KCNJ11, ATXN7, TUBB4A, ATXN2, CCR1, KCNJ10, RAB3GAP2, GP1BA, CHEK2, CIB2, PIK3CA

Column: final_pnc_supptables_bhad142.xlsx-Table_S14-Unnamed_105
Caption: HumanHap550 Genotyping BeadChip v1.1, Illumina HumanHap550 Genotyping BeadChip v3, and the Affymetrix AxiomExpress platform (**Supplementary Table 1**)  Click here for additional data file
Genes (166): PRX, FAM120A, KCNA1, AHCY, HS6ST1, PRDM16, PDE10A, FRG1, TP53RK, AP3B2, GMPPA, HES7, FANCB, ARID1B, DHTKD1, ERCC8, PIGW, STX12, PAX6, DCPS, POMK, DOCK6, TLK2, SNCA, ACSL6, PMM2, RAD51C, TBCE, GPSM2, SDHC, VHL, GNPAT, AP1S2, DDHD1, AKT1, RNASEH2B, CDON, CLN6, CAMKV, HSD17B4, ARHGAP31, TAF2, CCR1, EIF2B5, MEIS2, CC2D2A, BLOC1S6, RARS2, PHGDH, RECQL4, DNM1, PMP22, RARS1, ATP1A2, KIF5A, FGFR3, HRAS, BUB1B, PPP1R9A, PPP1R15B, PCDH19, TBP, MICU1, SELENOI, FLNC, ST3GAL5, CACNA1A, TLR4, SCN3A, SLC30A9, HYLS1, CSTB, FTL, AGA, ATXN7, TMUB2, GP1BA, NOTCH3, ATRIP, WDPCP, DEAF1, CCDC47, ALDH6A1, LONRF1, CEBPZOS, RNASEH2C, FLNA, MRE11, SDHA, NIPA1, ATXN3, BPTF, SNX10, SLC13A5, DHCR7, SUMF1, GJB2, PGAP1, LRPPRC, FKTN, GPM6B, GAL3ST3, FA2H, CNKSR2, BIN1, SLC9A6, KMT2A, SCN2A, FGF12, GNB1, CCT5, CEP57, ALX3, TSPAN6, GEMIN4, FOXG1, HACE1, VLDLR, ZMIZ1, MTFMT, TPI1, RAC1, IKBKG, CLCN7, KCNQ5, FMR1, SUGP2, TIMP2, AARS2, PUM3, AGPAT1, UQCR11, NUS1, CAMTA1, CNR1, TRAPPC11, EPM2A, BMPR1A, HGSNAT, OCLN, GLE1, NIPBL, STX16, TINF2, COG4, MOCS2, MPV17, SMARCB1, GNE, ATP2B3, COL1A1, EPB41L4B, FGFR1, BCAP31, LUC7L3, FBP1, FBXW2, PLS3, RAD21, CLIP2, FARS2, GLUD1, RFT1, RUBCN, CASP2, FGFR2

Column: final_pnc_supptables_bhad142.xlsx-Table_S14-Unnamed_106
Caption: HumanHap550 Genotyping BeadChip v1.1, Illumina HumanHap550 Genotyping BeadChip v3, and the Affymetrix AxiomExpress platform (**Supplementary Table 1**)  Click here for additional data file
Genes (163): TSEN15, SLC9A6, EFHC1, MPZ, VHL, ARL3, SMARCC2, ALDH6A1, COL3A1, MTR, CC2D2A, AP4M1, PTS, RPL18, CACNA1E, AGPS, ACAN, DLL3, ARL6IP1, ATXN2, SET, RRM2B, PNP, BRAT1, SELENOI, MOCS1, SLC35A2, CTDP1, TP53, PRKRA, MBTPS2, MEX3A, GPC4, PDE4D, SORL1, PTGDS, DDAH2, PGAP1, ARV1, GJB2, HECW2, PSMA6, OFD1, WDR62, MAGEE1, GPR158, PRDX2, BTBD9, PIBF1, HRAS, CYP7B1, GFM1, NODAL, CACNA1D, NME1, TRAPPC6B, BRCA2, CLIP2, KIAA1549, HES7, ASPM, PRRX1, VAMP1, DCLK2, TOMM40, GPBP1L1, SCN3A, SQSTM1, MPL, POMK, CNPY3, HSPB8, ARCN1, POMT2, TRERF1, OSTM1, COL4A1, G3BP2, ENTPD1, CACNA1A, VCP, MME, CSPP1, PTCH2, ANK1, SLC30A10, SNRPN, SERPING1, AHCY, FAH, ZEB1, CIITA, COG2, RNF216, KIF15, CUL4B, WDR17, BIN1, SLC25A4, DACT1, FLII, KCNJ13, STAG2, RHOA, FLNC, NUS1, FGFR1, PNPLA2, TMCO1, GMPPB, QDPR, MTM1, PLA2G6, NUP107, FH, ALDH3A2, RAD51, RAB3GAP2, PPP2R2C, ATXN7L3, SDHB, NCKAP1, TAF1, KATNIP, RNASEH2C, GLUD1, ATP6V0A2, SLC52A2, PHF3, CISD2, TYROBP, CST6, PLCE1, TINF2, LIPT1, RUBCN, PRNP, MSH2, PYCR2, TMTC3, FRRS1L, ZNF37A, SCN8A, ALAD, NPHP3, UNC80, RBP1, CLCN2, FANCB, NF1, MIPEP, FGFR2, COMT, MFN2, WDR48, ATXN7, ATP1A3, FKTN, STX6, FGF12, CLN5, KDM1A, FLNA

Column: final_pnc_supptables_bhad142.xlsx-Table_S14-Unnamed_107
Caption: HumanHap550 Genotyping BeadChip v1.1, Illumina HumanHap550 Genotyping BeadChip v3, and the Affymetrix AxiomExpress platform (**Supplementary Table 1**)  Click here for additional data file
Genes (159): RNPC3, SLC25A19, PTCH2, DYNC1H1, RLIM, AAAS, FLNB, HMGA2, FGFR3, FLI1, WFS1, GOLGA7, MPZ, FANCF, NEFL, CACNA1G, AIG1, DLL4, SCN1A, ANKRD50, MLH3, SCN8A, CUL4B, HECW2, ARG1, DLL3, NOTCH3, KCNQ2, MN1, ALX3, SQSTM1, GTF2E2, POMK, DISP1, TRMT5, SLC25A15, GP9, MLLT3, SDHA, ATXN7, RND3, HRH3, FIG4, RNASEH2C, MGP, ARL13B, PMS2, ATXN1, FSCN2, UBTF, EPCAM, SBF1, IFT80, LSM1, CSPP1, CLIP2, WIPF3, DLAT, MFN2, FOXG1, AFG3L2, GNAQ, SCG3, COL12A1, GLUL, ADNP, EIF3J, COG2, ATP6AP2, CTTN, SCRN1, VAMP1, WHRN, ARF1, EBP, HIPK1, DHCR24, PMM2, NECTIN1, KCNT1, AFF2, LIAS, PLA2G6, ENG, PGM2L1, ERCC8, MBOAT7, CHD7, COQ9, DACT1, SLC35A2, DPY19L1, PEX16, USH2A, TCTN2, ASPM, MAP3K9, SDHD, AP3B2, C1orf52, OSTM1, PRKAA2, MAGI1, NKAPL, BIN1, POLG, VARS1, ECPAS, ALS2, VHL, FGFR1, FLRT1, TBCE, COQ8A, POMT2, HSD17B4, MGAT2, SMARCE1, SLC25A4, ABCD4, TRIM16, NUDT4, GPR143, PYCR2, STRADA, DDHD2, CACNA1A, SCN3A, RNASEH1, MLH1, PIEZO2, MAST1, VCP, SDHC, SZT2, GM2A, PRMT7, RAD21, AMPD2, ATP6V0A2, KCNB1, CWF19L1, DHTKD1, SLC8A1, RECQL4, COG6, PIK3R5, KIF11, SLC25A5, ZNG1E, FGF14, UXT, GMPPA, SLC30A9, RMND1, ZNF292, FGF12, COL11A2, SACS

Column: final_pnc_supptables_bhad142.xlsx-Table_S14-Unnamed_108
Caption: HumanHap550 Genotyping BeadChip v1.1, Illumina HumanHap550 Genotyping BeadChip v3, and the Affymetrix AxiomExpress platform (**Supplementary Table 1**)  Click here for additional data file
Genes (170): FDX2, AMT, SNX10, RASSF2, ABCD1, CSPP1, SIN3A, KCNQ2, CLP1, TBCK, TOMM40, POMGNT2, IRF2BPL, SZT2, KRAS, DIAPH1, TPP1, SCN1B, AKAP11, SLC30A10, FOS, SLC35A2, PEX19, COL5A1, MRPS34, CLTC, SNRPN, DOCK6, AFG3L2, HARS1, ARSA, SMARCA4, ATXN10, ARHGAP31, AMPD2, PSMD10, VPS13A, TBX3, COL4A1, FKTN, MAPK6, TCTN2, NUS1, ZFYVE26, PNPT1, TECPR2, PAH, WHRN, MPL, PAG1, DENND5A, AP4B1, PNPLA6, SLC25A4, MICOS10, ZNF280B, MSH2, TYROBP, ST3GAL5, SCN3A, RAB7A, SDHB, TMCO1, FANCF, PGAP1, CDC42, HECW2, PRKAR1A, EP300, PLAGL1, C6orf62, HRAS, CIB2, ATXN3, BICD2, ELAVL2, PMM2, UBE2A, AGA, POMK, MID1, ARNT2, MOCS2, ALK, MYEF2, PTCH2, SLAIN1, TP53RK, EDA2R, PUM1, AGL, WDR48, SEMA5B, FGFR2, NME1, PMP22, HSPA9, HIF1A, TCF4, VCP, SEMA3E, GABARAPL2, SCN8A, CLIP2, EPG5, KIF2A, PPM1D, GNAQ, RDH5, SDHD, AHR, N4BP2L2, TUBB3, B3GALNT2, TSPAN18, ALDH18A1, ARHGDIA, SOBP, EIF2B4, AP4M1, FIG4, HACE1, VPS53, RBM8A, ATP6V0A2, MAFB, PHACTR3, ZNF300, LIPT2, CUL4B, RNASEH2A, BANF1, CASK, ZNF618, OCLN, ATXN2, FOXRED1, KDM6A, FCF1, ANO3, ZBTB18, SLC9A6, MLLT11, WDR35, AHCY, MBTD1, GIGYF2, UBTF, WEE1, MRE11, APBB2, PPP4R2, NOP56, HSPB1, BCAP31, FKBP10, TRAF7, COL13A1, KCNK12, ZFHX3, ADSL, MME, POC1B, IGF2, MOCS1, BIN1, KCNQ3, ALDH5A1, FKRP, MSMO1

Column: final_pnc_supptables_bhad142.xlsx-Table_S14-Unnamed_109
Caption: HumanHap550 Genotyping BeadChip v1.1, Illumina HumanHap550 Genotyping BeadChip v3, and the Affymetrix AxiomExpress platform (**Supplementary Table 1**)  Click here for additional data file
Genes (162): PTGFRN, SLC25A4, PMM2, CISD2, GPC4, PAK1, CACNA1G, MARCKS, FIG4, POLR3B, GLRB, PCDH19, AHCY, MRPL33, ATP5F1E, KCNT1, PC, CPT1C, ALDH6A1, VPS13A, POMT2, SLC35A2, CLTC, CA8, GMPPB, CTC1, CCDC171, PHLDA1, PLCB1, RDH12, ZSWIM6, FTL, ATAD5, PEX3, MME, MRE11, ZNF608, CEP120, NEUROD1, ARHGEF9, COG4, PPM1D, RANBP2, SDHD, AGA, CLIC2, DNAJC3, OFD1, VPS53, TTN, FLII, BMP4, PROKR2, PLA2G6, CAPZB, VPS13B, IFT80, COL3A1, EIF2S3, RAF1, PMS2, DLD, MCTS1, SINHCAF, NOTCH3, FH, AP2M1, KRAS, JAG1, TUBB3, ENTPD1, CUL4B, PANK2, SNCAIP, ATXN3, FOXRED1, NRXN3, MLH1, AASS, EIF1AD, RBM8A, BLTP1, FA2H, MAD2L2, MPV17, SORBS3, PIBF1, VPS37A, DPAGT1, SCN1A, NIPBL, HTT, PRICKLE1, PRNP, PEX19, CASK, LITAF, CTBP1, CWF19L1, SEC24C, FANCG, DISP1, GRIN2A, TAF13, FOXC1, UBQLN2, SMARCA4, GTF2H5, SPATA13, HELLS, SLC13A5, LARGE1, VAMP1, BRAT1, AMPD2, POMK, CARS2, ACAD9, VARS1, PNPT1, ASPM, SC5D, DDHD2, PLEC, COQ4, SDHC, ABCA1, BUB1, MITF, HACE1, FGFR3, SETD2, SLC6A1, TELO2, AKAP8L, UTP18, FGFR1, TMEM231, PEX16, KMT2A, SLC16A2, CLCN4, RAB6A, CACNA1D, FOXG1, SMARCB1, POLE, TAF1, COL12A1, MPL, KIF5C, GNAO1, MOCS1, ENC1, MYOT, SOX1, SURF1, SEMA3E, MPHOSPH10, ALDH18A1, MT3, ALG13

Column: final_pnc_supptables_bhad142.xlsx-Table_S14-Unnamed_110
Caption: HumanHap550 Genotyping BeadChip v1.1, Illumina HumanHap550 Genotyping BeadChip v3, and the Affymetrix AxiomExpress platform (**Supplementary Table 1**)  Click here for additional data file
Genes (160): CACNA1D, TRAPPC9, MOCS1, VHL, TUBB4A, MOCS2, CNTNAP2, PAH, ST8SIA5, NTN1, SYNE2, NDUFAF5, ARL3, DYNC1H1, HPRT1, NSD2, UCHL1, RAD51, EDA2R, POMGNT1, PTPRZ1, SCN2A, DHTKD1, RAC1, SDHA, ACAN, PCDH19, NPHP1, DENND5A, ATXN10, EMG1, PEX3, CUL4B, CAMK2A, SLC25A4, ANLN, MYOT, SPAG9, TSEN15, NFIX, DOCK6, SOX4, PHACTR1, KCND3, MERTK, NGRN, GMPPB, GNAS, CEP120, APP, PUM1, WASHC5, PIGH, CPT1C, BUB1B, TOMM40, TMEM240, SART1, PEX16, HSD17B4, MPZL1, WDR35, FLII, ERMARD, AKR1C1, MKLN1, FH, KIDINS220, HERC2, PODXL, MPLKIP, DNM1, NRGN, HERC1, CAMSAP2, POMGNT2, SLC16A2, TBCD, MPZ, SPRY4, GNE, GPC4, BMPER, PCNA, COL5A1, SDHD, LRP5, MAGEL2, AMT, HSPG2, EPB41L3, FLRT1, GAN, PCDHA2, SLC35A2, TP53, MDH1, VPS37A, FOXP1, CIZ1, LIAS, HLF, PPP1R9A, SERPING1, ATXN3, FGFR3, AP4B1, WFS1, CACNA1H, CEP290, WDR73, ASPM, CCR6, CC2D2A, PMM2, HSPB3, EIF2B3, RNF216, MBTPS2, GNS, CCNT1, TUSC3, OCRL, KCNQ3, ELN, TUBB3, SCN8A, KCNT1, C1orf52, SMARCC2, KCNQ2, RNASEH2C, RRM2B, SMARCB1, CLCN2, CCDC91, SCN1A, DNM2, COL4A1, VCP, ARHGEF9, LARGE1, HCN1, SMG9, MTFMT, CHMP1A, SUOX, COPS6, ABCC8, SLC30A10, COG6, CLTC, FANCG, QDPR, CDV3, NKAIN1, CDK6, FOXG1, SLC12A6, GOLIM4

Column: final_pnc_supptables_bhad142.xlsx-Table_S14-Unnamed_111
Caption: HumanHap550 Genotyping BeadChip v1.1, Illumina HumanHap550 Genotyping BeadChip v3, and the Affymetrix AxiomExpress platform (**Supplementary Table 1**)  Click here for additional data file
Genes (155): DLL4, CLTC, SLC25A20, DNM2, AIPL1, NTRK2, NDUFAF2, GJB1, POMK, CITED2, KCNMA1, ARSA, TBCD, COL13A1, CA2, FANCM, SEMA4A, FARS2, DRAP1, ANG, ANP32E, PLA2G6, PCDHA1, NDST1, MPV17, TXNIP, MED17, ATXN10, UCHL1, FLI1, TP53RK, DSTYK, ARL13B, ARHGAP31, PIGH, AKT3, PHYH, PGAP1, PHIP, DSE, DGKB, PPP2R2B, SCN1B, SCN1A, SREBF2, B3GLCT, BLTP1, KRAS, ATXN2, CENPC, CLIC2, SCN8A, SCN3A, TRAPPC2L, EPHA3, HSD17B4, NLGN4X, DUSP6, COL3A1, ALDH3A2, GPR35, COL4A2, TUBB4A, PLAGL1, TCTN1, POMT2, MPZ, CARS2, RORA, PLS3, SDCBP, FMR1, TBP, SATB2, ARID1B, FOXG1, ADSS1, ST3GAL5, VPS13B, COG4, NRP1, AHCY, KCNQ2, BMPER, KCNT1, TIMM50, FOXP1, HSPG2, CEBPZOS, LRP5, PRKRA, GTF2H5, MTMR2, DAPK1, HDAC9, MRE11, BAALC, CCSAP, ABHD12, ZBTB18, POLG, FGD4, TFAP2C, HAAO, SP9, FGFR1, CCDC22, MEIS3, SLC44A2, PLP1, PRPH2, ARFGAP3, DIP2B, RHOBTB2, MID1, HERC2, PRMT7, WDR35, HTT, FA2H, FGF12, NDN, GPT2, LARGE1, CNTNAP1, ABCD1, RRM2B, GMPPB, SMARCC2, PEX5, TCF4, SPRED1, GPC3, QDPR, JPH3, CACNA1A, RARS1, HECW2, SCARB2, GLA, DEAF1, CYP7B1, GRIN2D, CDON, FTO, CISD2, SLC25A1, IL23R, HACE1, MOCS2, CYP2U1, FGFR2, CIZ1, EIF2B2, ARX

Column: final_pnc_supptables_bhad142.xlsx-Table_S14-Unnamed_112
Caption: HumanHap550 Genotyping BeadChip v1.1, Illumina HumanHap550 Genotyping BeadChip v3, and the Affymetrix AxiomExpress platform (**Supplementary Table 1**)  Click here for additional data file
Genes (157): NUDT4, PRNP, LARS1, UBE3A, TREM2, NDUFAF5, CAMTA1, UQCRC2, ALPL, CEP350, KCNAB2, STS, ANXA11, PEX2, RNASEH2A, MOCS1, DYNC1H1, PMP22, AGL, ARHGEF18, ALDH18A1, AKT1, CC2D2A, DSTYK, VAMP1, THY1, MFN2, FA2H, FHL1, GPC4, KRAS, SLC12A6, RAB39B, HSD17B4, ZFYVE26, MRE11, ATXN1, AGPAT2, ARL13B, DGCR8, HAAO, FKRP, RNASEH2B, FGD3, ALG6, TIMM50, POLG, ATP6AP2, TMEM123, FGF12, ILF3, ERH, RRM2B, SCYL1, NOP56, FLII, TSPAN5, FKTN, EPHA5, SUFU, UBE2K, SAMD9L, KCNC3, CUL4B, DOCK7, TMEM231, ANK3, ATXN3, TAF13, ARHGAP11A, BLTP1, MLH1, TBCE, UBA1, KIF1C, PLP1, KCNA2, RFC2, CEND1, PCDH19, KITLG, METAP1, FAS, LTBP4, TP53, POLR2I, IKBKG, VCP, SLC25A24, IFT80, ARG1, BRAT1, GLI3, SETBP1, ALX3, GLO1, EIF2B5, OGT, NCAPD3, TCF4, SLC25A12, GPSM2, PRDM8, SACS, ARHGAP31, CDC42, ADSL, FGFR2, MAD2L2, CCR1, KIF5A, SMARCE1, PIBF1, AP3B2, SATB2, NPAP1, DNMT1, YME1L1, SCN1B, PLA2G6, GLUL, NUTF2, TRIM26, TBP, HTT, ALG3, PYCR2, FMR1, CD47, TRAPPC11, CLP1, SYT1, CTC1, NAA15, KATNIP, HACE1, PIK3R5, FTO, CUX2, MPZ, ARHGEF9, ALG12, CAMLG, SLC9A6, ABCD1, RNASEH2C, PEX16, ARID1B, NOTCH3, PMS2, COL5A2, C11orf68, HNRNPA1, ATXN10, MED12, CLK1, RAB11FIP2

Column: final_pnc_supptables_bhad142.xlsx-Table_S14-Unnamed_113
Caption: HumanHap550 Genotyping BeadChip v1.1, Illumina HumanHap550 Genotyping BeadChip v3, and the Affymetrix AxiomExpress platform (**Supplementary Table 1**)  Click here for additional data file
Genes (159): ERMARD, GMPPB, MLH1, SLC33A1, HCFC1, MARS2, TBP, DOCK7, APC, EMG1, KCNMA1, PDGFD, PMS2, FBXO7, ANG, GNA11, ADAMTS2, MR1, NUP107, UFM1, TOMM40, TXN2, TMEM231, CAD, SMARCA2, JAG1, RMND1, BIN1, SCN3A, ZNF37A, FOXG1, FN1, AP1S2, RAD51, AP1S1, SCN9A, TNNT1, ARX, ARL4D, VCP, CHD9, TBCE, TSPAN6, PLP1, LRP4, PON2, FOSL1, QTRT1, FKTN, WDR48, PGAP1, FGFR1, SGCD, FLNA, COL4A1, GTF2H5, TRIM36, CDC42, SLC25A24, IVNS1ABP, PCDH19, FLNC, GLDC, BAZ1B, TRAPPC11, MGAT2, PIBF1, MRE11, SCN2A, CIB2, LHFPL6, SEMA3E, MAFB, RAB7A, KIDINS220, FLI1, WDR19, GBA2, SCN8A, ANKRD11, GTF2IRD1, DDHD1, ARV1, PHF21A, ASPM, SLC39A14, TP53RK, GNAO1, PAH, EFNB2, FIG4, CACNA1G, AFF2, AMPD2, CDON, DCTN3, TAF1, BRCA1, PPME1, CUL4B, YME1L1, CSF1R, CLCN4, HNRNPH3, TRAPPC9, ERC2, COQ9, MORN4, ANTXR1, PYCR2, FUS, CIZ1, VHL, PAG1, POLG, UBE2T, EZR, RAB18, ARFGEF2, KIF1C, VARS1, SGCA, GNB4, SDHA, SATB2, POMC, PRRG3, WDR45B, CPT1C, ELN, SLC1A2, SMARCE1, FA2H, DMPK, MIPEP, ATXN10, CEP41, CSTB, MOCS1, CCR1, TUBA1A, VPS35, TPI1, ARVCF, CLTC, SAMD9L, PI4KA, FARS2, IFT80, NOP56, GNPAT, PIK3CA, TRMT5, HRAS, RRM2B, AMER2, NLRP1, ATXN7, FLVCR1

Column: final_pnc_supptables_bhad142.xlsx-Table_S14-Unnamed_114
Caption: HumanHap550 Genotyping BeadChip v1.1, Illumina HumanHap550 Genotyping BeadChip v3, and the Affymetrix AxiomExpress platform (**Supplementary Table 1**)  Click here for additional data file
Genes (162): BTN3A3, DNAJB2, RNASEH2C, POT1, SEC24C, RAD21, ALAD, TMCO1, WFS1, BIN1, MBOAT7, RAD51C, FUZ, JPH3, ARVCF, RNF216, DENND5A, RPL8, NOP56, APC, TRAPPC9, HADHA, PSMC2, AKT2, PRELID3B, SDHA, KBTBD2, OSTM1, GLI2, PUS7, TCTN1, DNAJB6, RERE, SZT2, TBCE, BRINP2, STRADA, HIKESHI, KCNMA1, DNAJB14, PIK3CA, POMT2, TOM1L2, PIBF1, SET, TP53RK, SCN9A, PEX5, BRAT1, PDE1C, MTPAP, CC2D2A, GRIA4, DEAF1, IER3IP1, CAMTA1, MTO1, ROGDI, MOCS2, COL4A1, PEX2, NT5C2, ZEB1, NIPBL, ARHGEF9, FLNB, MOCS1, ADSS1, PTPRD, FBN1, MGAT2, SLC1A2, ADAMTSL1, TBX2, SFXN4, IKBKG, PCDH19, WDR48, TINF2, ASPM, SLC39A4, GNAO1, CIRSR, MAP4K5, CTBP1, ATXN10, NAXE, SLC7A14, CCDC47, DNM1, ATAD2, UGCG, NHLRC2, ARL13B, RPGRIP1, HRAS, PLA2G6, SMCHD1, QDPR, HACE1, LAMA2, TP53, SAMD9L, TOMM40, FOXRED1, SNCA, CIB2, SOX2, MAFB, RAI14, GNAQ, STXBP1, GPR26, MTOR, HYCC1, CDC42BPA, MLH1, DCAF17, AFG3L2, NCAN, UCHL1, AMER3, SCN2A, EHMT1, KLHL7, ANK1, PLEKHH2, LINGO1, ATXN7, EXOSC9, GMPPB, KCNQ2, FOXG1, DNAJC13, PIK3R5, SLIT2, TBK1, RAB39B, SLC25A4, POMK, POLG, SPTBN4, RBM8A, FDX2, CSTB, AHCY, KMT2A, PMP22, B3GALNT2, PTBP2, PGAP1, SLC25A19, PEX16, VLDLR, PMM2, DST, KIF2A, EZR, SCO2, KRAS, NDUFB11, WDR62

Column: final_pnc_supptables_bhad142.xlsx-Table_S14-Unnamed_115
Caption: HumanHap550 Genotyping BeadChip v1.1, Illumina HumanHap550 Genotyping BeadChip v3, and the Affymetrix AxiomExpress platform (**Supplementary Table 1**)  Click here for additional data file
Genes (164): MOCS1, PNPLA2, CLNS1A, MTHFD1, CLTC, FOXRED1, SYN1, CAMTA1, CERS1, DYNLT5, FGFR3, DNM1, PTCD3, WDR35, ARL13B, CSPP1, ELN, BARD1, WASHC5, SQSTM1, RHOBTB2, WDR62, SEMA3E, GMPPA, POMK, DEAF1, UBQLN2, ANXA11, PLAA, SUFU, CSTB, PLCB1, FGF14, SDHA, COG4, AGA, GPSM2, LARP7, PUF60, RNASEH2A, CDH6, AMN1, NBR1, H3-3B, SLC30A9, HAPLN4, OFD1, RNASEH2C, GNAS, GNB1, CILK1, POMT2, COL6A3, FOXG1, CTNNB1, GLDC, ROGDI, XPR1, DPYD, RAB14, HRAS, RAF1, YWHAG, KCNQ3, BOLA1, SNAP25, CC2D2A, NR4A2, PGAP1, PIK3R2, PEX19, RRM2B, PLA2G6, FUS, PSAT1, FKRP, AGRN, VCP, MPL, SNCAIP, ABCD1, HECW2, MOCS2, RNF13, SGCE, COX10, SLC25A4, KCTD7, LRP5, MIPEP, COL4A1, KLF13, PRNP, KCNT1, MMP1, CAPN1, AUTS2, PANK2, GRIA4, KCNJ11, BLTP1, GPR6, DSTYK, POC1B, EPM2A, POR, CKAP2L, DCPS, CRB1, AMT, HSPD1, COL4A2, GPC4, CLIP2, KIF23, ADSL, ATP6V0A2, BIN1, FLRT1, TCAP, MBTPS2, COPB2, RBP1, PEX3, LARGE1, TOX3, RTN4IP1, TOMM40, STRADA, KMT2A, AGT, SLU7, KLC2, USP6NL, FAM13A, PIGH, SDHB, SCN8A, SETD2, AIPL1, SGCG, FBXO11, PRKCG, AFG3L2, DOCK6, RBM8A, GTF2H5, ARV1, TFDP2, CLP1, CACNA1G, PEX5, DYNC1H1, FRY, PARP2, FGFR2, NOTCH1, PTPRO, TBL2, PRF1, FBN1, RNF213, DPH1, CACNA1D

Column: final_pnc_supptables_bhad142.xlsx-Table_S14-Unnamed_116
Caption: HumanHap550 Genotyping BeadChip v1.1, Illumina HumanHap550 Genotyping BeadChip v3, and the Affymetrix AxiomExpress platform (**Supplementary Table 1**)  Click here for additional data file
Genes (165): AHR, CWF19L1, RNPC3, TRAF7, CDK10, FGF12, TCTN1, VAMP1, DHTKD1, KCTD7, KLC2, MITF, GMPPB, HADHB, PLEKHG4, EIF4G1, FKRP, CDHR3, FRAS1, CNKSR2, FKTN, UBQLN2, CSNK2A1, KMT2A, RARS2, PSMC3, LCA5, TMSB4X, PIGW, ELN, NDRG1, OSTM1, SNCB, HTT, SYCP3, BMPER, JAM3, AMT, DUSP6, DRAM2, ASAH1, CELF2, HSD17B4, FGFR1, MAGEL2, ALS2, GNPAT, POMGNT1, NETO1, POMT2, FGFR2, ALX3, SEMA4A, TXN2, NDRG4, JAM2, RNF7, ARL13B, TASOR, SERPINI1, GNAS, LMNB1, SIX5, DGUOK, SCNM1, ROBO1, VMP1, CDC73, MID1, CHMP1A, TM6SF2, PGAP1, HECW2, SZT2, SORBS1, MAPK1, POMK, PANK2, RNASEH2A, GNB1, WDR48, SSR3, FOXG1, WDR35, BIRC5, POLG, TSEN34, FLNA, MOCS2, SCN8A, CC2D2A, COX15, VPS13A, SLC9A6, HPRT1, FOXN2, ARL3, CCDC22, HYLS1, GPI, MYOT, TBX2, POLR2E, WHRN, SC5D, OFD1, GTF2H5, NFIB, COL5A1, NDUFAF5, RTTN, GRN, PRKAR1A, AFG3L2, FLVCR1, PHLDA1, FH, TNPO3, SDHA, DOCK6, WASHC4, ZNF536, BIN1, KIF11, CTBP1, ANG, SCN3A, KIF5A, TCTN2, LRATD1, SURF1, GAN, GPSM2, KIDINS220, HYI, ALDH5A1, EPM2A, JMJD1C, SDHB, GNAO1, DAPK1, ALDH18A1, PRNP, PLCB1, NDUFA12, SMARCAL1, PEX16, NCAPD3, H3-5, SLC30A9, AMPH, DPAGT1, FIG4, FTO, PAK3, GLI3, ATXN3, PEX3, CMC2, VCP, ROBO3, SCN1A, RALGPS1, MAD2L2, SNRPB

Column: final_pnc_supptables_bhad142.xlsx-Table_S14-Unnamed_117
Caption: HumanHap550 Genotyping BeadChip v1.1, Illumina HumanHap550 Genotyping BeadChip v3, and the Affymetrix AxiomExpress platform (**Supplementary Table 1**)  Click here for additional data file
Genes (152): BAZ1B, CNPY3, FGF8, VPS13A, KIF5C, CNTN2, BLTP1, ANAPC15, FKTN, FOS, B9D1, GPC4, DNM1, ABAT, KIDINS220, DSE, RNF5, MSH2, FMR1, DEAF1, SNCA, PIGW, SLC1A3, SRD5A3, MAD2L2, DHFR, NIPBL, RAPGEF2, GNG4, HRAS, CUL4B, ATP1A2, TARS1, DST, CTNND1, TMEM231, RUBCN, PTS, NR4A2, RAB39B, SLC25A4, HYCC1, ARX, CCR1, PLP1, NDRG1, SLC2A1, OSTM1, SCN8A, COL12A1, PIGA, AP5Z1, HSD17B4, AHCY, BRCA1, FOXN2, SDHB, DUSP6, NUP37, WDR62, ANXA5, MPV17, WARS1, PLXNA2, KIF14, FLCN, UBE2T, B3GLCT, IRF2BPL, SCN1A, USP46, SLC25A12, FLNA, RAD21, GLUD1, OGT, XPA, MCM3AP, CTNNB1, PLEKHH2, CISD2, PEX3, SDHA, UQCRQ, RPL10, VAMP1, NDUFAF2, AR, CNOT2, SDHD, ZEB1, COX15, MME, TRAF7, MERTK, FBXO7, SCN1B, GLDC, IST1, NPAS3, VAX1, SUGP1, GAN, COL13A1, MRE11, HTR1A, CACNA1G, SURF1, SALL1, FGFR3, FLVCR1, BMPER, SERINC5, ANG, CYP7B1, NACC1, BICD2, MGA, KMT2A, GMPPB, STX16, SCN9A, HTT, CTC1, RMND1, FOXG1, POU3F4, FLI1, XK, TMSB10, FBLN5, POMK, LMNB1, ASCL1, CDK5, SCOC, NECAP1, SASS6, MLH1, COPB2, TAF1, JPH3, CDKL2, TOP3A, ZBTB18, TMEM50A, HACE1, SLC25A24, SLC12A6, CP, OTUD6B, DPYD

Column: final_pnc_supptables_bhad142.xlsx-Table_S14-Unnamed_118
Caption: HumanHap550 Genotyping BeadChip v1.1, Illumina HumanHap550 Genotyping BeadChip v3, and the Affymetrix AxiomExpress platform (**Supplementary Table 1**)  Click here for additional data file
Genes (148): POLE, KCNT1, STS, ADSL, BARD1, ASNS, CDK14, ZSWIM6, SBF1, TBP, AP1S2, TAF1, DOLK, BTG3, NACC1, COL12A1, ANAPC5, CTC1, CYP7B1, OPA3, PIBF1, NOTCH3, TSEN34, KCNQ2, SCN3A, HYCC1, FGF8, PGAP1, TMEM59L, MIPEP, DNM1, FLII, DHCR7, BRCA2, AMT, WLS, FGF14, ABCC6, L1CAM, SERAC1, SNAP25, NBPF15, CXXC4, WHRN, HSPA1A, MED17, NPPA, QKI, DMPK, SGCB, GLI3, RNASEH2A, PMPCB, CAPN3, NOP56, SCUBE1, ANO10, COL13A1, OFD1, NIPBL, ANK1, CC2D2A, SLC25A4, MSH2, NECTIN1, MPZ, ATXN3, CEP290, CDK13, USH2A, KCNN3, UBAC2, VCP, COMT, SALL1, TWNK, STAG2, BUB3, CDKL5, RAC1, SDHA, COL2A1, RBFOX1, NRAS, CDK6, FGFR2, GMPPB, RHOBTB2, PEX16, MPV17, SEC23A, SH2B1, NMT2, CNPY3, POU3F2, R3HDM2, WWC1, FGF12, NME1, ASXL3, MRE11, NFIB, BANF1, PRNP, MEF2A, KDM6A, EGR1, TOR1A, COX6B1, CACNA1G, CHD7, SDHD, TMEM231, NEGR1, FMR1, OCA2, DDHD1, ITM2B, FRMD4B, TPM4, TRIM36, GPC4, PEX19, ALDH6A1, PLP1, DEAF1, EPCAM, PLEC, CARS2, SMARCA4, GRIA4, PCDH19, PSAT1, MAU2, WDR48, KMT2A, FLI1, PLA2G6, MAD2L2, TSG101, FAT4, TBCD, FGD1, KCNMA1, SQSTM1, CP, ATXN2, FLRT1

Column: final_pnc_supptables_bhad142.xlsx-Table_S14-Unnamed_119
Caption: HumanHap550 Genotyping BeadChip v1.1, Illumina HumanHap550 Genotyping BeadChip v3, and the Affymetrix AxiomExpress platform (**Supplementary Table 1**)  Click here for additional data file
Genes (157): CUL4B, RASA1, COL13A1, HARBI1, DIMT1, SLC16A2, GATAD2A, JAM2, XPC, EVC2, FSD1L, ALPL, BSCL2, KMT2A, FGF8, RNF216, RAB3GAP2, RBFOX2, SLC25A19, SQSTM1, GTF2H5, BUB1B, CNTNAP1, HRAS, TUBB, TCTN2, VAMP1, PLOD3, HECW2, TRAPPC9, MCPH1, KCNQ3, SIN3A, CIBAR1, SLC9A6, SLC39A4, ARF1, GPR35, WDR35, ARL13B, SEL1L3, PPFIA2, AGT, COL6A1, KIF11, KCNT1, CELF2, LBR, COG2, SLC25A4, ASCC3, ACAD9, PFDN5, ADSL, CSPP1, PSMC3IP, SDHD, CLCN7, IFT80, WFS1, PLEC, SMARCB1, DDHD2, COL4A1, SDHA, CC2D2A, SMS, SPTLC1, SCN9A, SCN2A, KDM6A, HIKESHI, CHD7, TRAPPC11, COMT, RRM2B, TRAF7, PGAP2, SBDS, KLF3, PAFAH1B1, ASL, MPV17, MIDN, BMPR1A, CTC1, SGCA, PYCR2, ALS2, CIZ1, NFAT5, COASY, NOP56, SLC19A3, TRIM36, YPEL2, SLC52A2, AFG3L2, SLC30A10, ZFHX3, KCNQ2, FGF12, XPR1, PRX, LARGE1, GMPPB, SGCD, QDPR, CTDP1, TAF2, NTN1, PRNP, TWNK, TSN, DHCR24, RNASEH2C, MED12, GPSM2, DCAF17, PEX16, ERMARD, SDC3, PHPT1, FLI1, ALDOB, SLC30A9, DOCK6, UNC13A, NHS, OFD1, GNA11, ARID2, NOP10, CCT5, SMARCD1, APOE, PNPLA2, KRAS, PMS2, FOS, ATP6V0A2, LHX6, ARSL, FBXO7, MPZ, FLII, ANK3, NDUFA12, ACTB, CKB, SLC35A1, ARIH2, FH, FOXG1, TRIM2, PEX2, PON2

Column: final_pnc_supptables_bhad142.xlsx-Table_S14-Unnamed_120
Caption: HumanHap550 Genotyping BeadChip v1.1, Illumina HumanHap550 Genotyping BeadChip v3, and the Affymetrix AxiomExpress platform (**Supplementary Table 1**)  Click here for additional data file
Genes (157): VCP, PSMB4, OFD1, UNC80, CHRNB2, MITF, ALAD, ARV1, LHX2, DHCR7, CACNA1B, COG2, RNASEH2C, UFC1, CCND2, POMK, GRIN2A, PMS1, CC2D2A, CCDC22, AHR, NACC1, PREX1, FGFR1, SESN3, COL6A2, ARVCF, WAS, CTNNA2, PLA2G6, UBE2T, COX14, EIF2B1, ZBTB38, SUMF1, MICOS10, SEC61A1, KIF1C, YBX1, DDHD2, FA2H, DEAF1, GIGYF2, KCNQ3, LARS1, ARCN1, KCNJ2, DLGAP4, COL3A1, CYP2U1, BIN1, FGF12, CELF5, DACH1, VAMP1, AGRN, CCDC18, FOSB, SLC52A2, PLCB1, FBXO7, CLTC, COG4, SLC25A4, SLC13A5, FGF14, TNXB, ANKMY2, CLP1, BLTP1, FLII, TXN2, SCO1, TMEM158, TBP, SMARCAL1, NIPAL3, CLIP2, DCPS, TBCK, CHRM4, HARS1, OPA3, SMARCC2, ELAVL2, ADSL, ATRIP, JRK, KLC2, SDHA, TKT, PRRX1, TRAPPC9, POLE3, AMPD2, MED12, DNMT1, GNG3, CRKL, ASPM, NDUFB11, GNE, EMX2, POMT2, TRMT5, FLVCR1, PGAP1, ATXN10, TMTC3, KCNAB2, MLX, NALCN, POC1B, NIPBL, HSPB1, MYOT, ZDHHC17, EP300, AKT1, ARX, APP, COX6B1, ATXN3, PIBF1, SMG9, CRIPTO, APOA1, SLC25A19, HCN1, ANTXR1, MRE11, RBFOX3, NDUFA13, BAZ1B, NDUFAF2, PDCD10, FRRS1L, BAG3, ABCC8, SLC25A15, IQCB1, ACAD9, XK, TCTN1, ITM2B, SUFU, SDHB, TCTN2, MPZ, MLH1, TUBB, TANGO2, IDH3B, CHMP1A, MAF, PRRT2, ALDH6A1

Column: final_pnc_supptables_bhad142.xlsx-Table_S14-Unnamed_121
Caption: HumanHap550 Genotyping BeadChip v1.1, Illumina HumanHap550 Genotyping BeadChip v3, and the Affymetrix AxiomExpress platform (**Supplementary Table 1**)  Click here for additional data file
Genes (146): RPGRIP1L, YJEFN3, ZFPM2, CEP170, SCN3A, KCNQ3, TRMT1, RAB3GAP2, SNRPB, GRN, HYLS1, JPH3, KCNB1, ASPA, PUF60, DLX2, FGF12, KIF1C, B3GLCT, OCRL, SLC9A6, AP3B1, DCAF17, ATXN10, SCN8A, CNKSR2, KMT2A, SPG11, NOTCH3, FGFR1, SLC35A2, OFD1, ATXN1, CCNA2, CP, RBMX, TMSB10, NRBF2, GPRC5B, HCFC1, GOLGA8A, SON, PURA, FLI1, FRAS1, FANCM, RPL36AL, PRKX, MAD2L2, LNPK, KCTD7, CYFIP2, SLC13A5, RMND1, HSPB3, HPRT1, ARVCF, COL6A3, TBL2, COX8A, PLP1, RNASEH2C, NR0B1, SLC25A4, ARF1, EDC3, MAPK10, BLOC1S1, CHMP1A, FA2H, FGF14, PEX2, KCNJ13, CACNA1H, ANXA11, MLH1, EIF1AX, FLNA, NOTCH1, AMPD2, AFG3L2, MYOT, EMG1, SLC19A2, RRM2B, FN1, KATNIP, TLK2, HCN1, GMPPB, ROBO2, NUBPL, PEX5, EIF2AK3, COG2, SIN3A, CLIP2, JUND, DPF1, HECW2, SLC39A14, FBXO7, WDR35, ZNF281, POLR1D, ARL6IP4, ATRIP, ARHGEF2, DUSP6, ANKRD28, AKT1, SCO2, SUFU, WDR45B, KCNT1, FSTL1, LAMB1, DYNC1H1, LONRF1, MARS2, ARFGEF2, SHPK, SLC18A2, DNAJB6, TDP1, PGAP1, CORO1C, CHD7, MBTPS2, SDHA, TCTN1, FGFR3, MED17, WFS1, SDHD, LTBP4, POMK, SIPA1L1, CUL4B, MME, FKRP, RPS6KL1, KITLG, GTF2H5, SGCB, FOXG1

Column: final_pnc_supptables_bhad142.xlsx-Table_S14-Unnamed_122
Caption: HumanHap550 Genotyping BeadChip v1.1, Illumina HumanHap550 Genotyping BeadChip v3, and the Affymetrix AxiomExpress platform (**Supplementary Table 1**)  Click here for additional data file
Genes (150): PLA2G6, PCDHA3, PDIA3, MSH2, PLEC, SEC23B, SDHB, CACNA1A, MBTPS2, FGF8, AP3B1, GRIN2D, KYNU, DLL4, BLTP1, NRP2, AGPAT2, VARS1, FGD1, METAP1D, VPS13A, MME, VTA1, RECQL4, RPGRIP1L, RHOBTB2, EP300, SET, SH3TC2, COG2, APC, OPHN1, KIF2A, CLTC, POLG2, FGFR2, DOCK6, NTRK2, PMM2, ATXN2, HIKESHI, FGFR3, SBF1, GORAB, HSD17B4, SH2B3, NT5C2, GMPPB, JRK, KIAA1191, SUFU, PSAT1, MFN2, ASS1, TP53RK, ENC1, CCDC88A, USH2A, PPM1D, KLC2, SLC52A2, TWNK, RTN1, CACNA1E, TBC1D23, LAMA2, CACNA1H, SRGAP2C, COL4A1, POLG, PIGL, RNASEH2C, VCP, UQCC3, GOSR2, CEP290, PEX3, ATXN3, EPG5, MEF2A, EIF2S3, PRSS12, B3GALT6, GPSM2, MRE11, RAB33B, HADHA, SAMHD1, DLX5, NOTCH2, ABCD1, SCN1A, PRPF8, PLP1, FGF12, COG4, AP1S2, FMR1, DSE, FGFR1, SGCD, ASCL1, CISD2, ZFR, LARGE1, PLCB1, WHRN, TSEN34, RAB27A, MATR3, WIPF1, TSEN54, SNRPB, MAPRE2, SLC35F1, SURF1, SCN3A, CCNB1, B4GAT1, PGAP1, CC2D2A, GRIA3, MYO10, CLIP2, SCO2, SLC39A6, DISP3, AMPD2, GNG5, MLH1, NXPH4, GABRA1, MGP, PHF6, ZSWIM6, SLC35A2, FBLN1, ARNT2, SOBP, PBX4, KCNQ1, WFS1, ANKRD36, MITF, NRAS, BIN1, DMPK, MAGI1, ACTL6A, HIPK2
